Paper: PMC6626346
Source: Rummagene, which extracts columns of genes from supplementary tables. Genes are given as human symbols even where the study used another organism, and not in the table's order.

Column: 12931_2019_Article_1105.nxml--symbol
Caption: (GSE47460). The 10 genes with highest differential expression (DE) included are reported in Table **3**  Top Genes differentially expressed in Controls vs. COPD in the LTRC consortium datasetKRT4SLITRK6CDHR3CFAP74TNNI3SEC14L4PRPHSEC14L3PRMT8VWA3A
Genes (10): BNC1, COL14A1, CPXM1, CTHRC1, FGG, IGDCC4, MZB1, PLA2G2A, POU2AF1, TNFRSF17

Column: 12931_2019_Article_1105.nxml--symbol_1
Genes (10): CDHR3, CFAP74, KRT4, PRMT8, PRPH, SEC14L3, SEC14L4, SLITRK6, TNNI3, VWA3A
